Paper: PMC12674176
Gene lists read by software from the paper's tables and supplementary files (Rummagene). Names were converted to human gene symbols, whatever the organism studied; row order is not kept.

Column: LABT_35_2258166.nxml-Table_1-Gene
Genes (6): CDH23, CELSR1, ITGAV, LRP4, RYR2, TPRN
